Paper: PMC6787028 (part 4 of 5)
Source: Rummagene, which extracts columns of genes from supplementary tables. Genes are given as human symbols even where the study used another organism, and not in the table's order.

Column: 41467_2019_12518_MOESM9_ESM.xlsx-Upset_plot-Unnamed_2
Caption: We also found that a significant number of these genes lose H3K4me3 peaks after m**6**  Supplementary Data 6
Genes (1394): PPFIA1, GHDC, ZNF266, SMIM8, RECK, MAP7D1, UQCR11, PPT1, DALRD3, UBTF, NDUFA12, ZNF8, CNNM2, MLLT6, NLRC5, ARL8B, TRMO, POLR2F, ABCF3, ASTE1, HOXA11, DUSP3, UBXN4, SYNCRIP, SMAD2, COX17, FCF1, SEC61B, BAZ2B, ZBTB7B, TTC4, PSAP, PHF1, HP1BP3, UBAP1, LYPLA1, CYP4V2, PPARD, GFOD2, MRPS10, FARSA, GID8, TCF15, POC1B-GALNT4, MCL1, GEMIN2, BPNT2, SEC61G, USP42, NRDE2, BSDC1, KCTD5, MKS1, MCCC1, ZNF112, TASOR2, ZBTB45, PALB2, REXO4, MYO5A, YWHAG, PROCR, PLEKHM1, MAP3K3, PSMD4, SCYL1, RCN2, SIPA1L3, ZNF26, BORCS6, MRPL3, PEF1, C6orf47, MXI1, DCAF8, ZNF600, FRG1, DBNL, SPRED2, CCNE2, LRIG2, ZC3H7B, SENP7, PDCD2L, ZNF77, GALNT7, RAB11FIP3, JAGN1, THAP3, FIRRM, HSPBP1, DPF2, GFM1, STT3B, GLE1, PBX3, PGGT1B, FERMT3, SMAD6, FBXL14, ACAP2, DNAJA3, DAB2, KDM4B, ZFP36, SNF8, AMACR, CCNA2, DNAJB1, ANAPC16, RELA, DPM3, ZNF428, NR1H3, MIGA1, ITFG2, BMP8B, PDGFRA, RBBP9, RPN1, KHDRBS1, EIF5A2, ZNF140, EHHADH, CDK2, RIMS3, FRAT2, WDR55, SMARCA4, SIKE1, UHMK1, CFAP119, FHL3, WWC2, FAM117A, BMPR2, PLEKHO2, AATF, KGD4, MYL6B, NCDN, POLRMT, NECAP2, SRBD1, APEH, RMP64, PRC1, DDIT4, COMMD8, RAB2A, EID2, EDEM1, NCEH1, EIF3B, ERLIN2, DDIT3, HIPK2, PPP1R21, FAM114A2, IER5, RSAD1, TBC1D2B, RFK, UCKL1, ATP11B, ZNF878, WDR6, PIP5K1B, ETV5, LRRC7, GLG1, SDHB, MRPS9, TUSC2, NOC2L, SPDL1, MAK16, ZFP14, CCT5, LIMS1, HOXB9, FBRS, UBN2, KARS1, FOS, REV1, DOHH, TMEM53, LSM14B, TBKBP1, PJA2, WDR93, ASH2L, SNX4, EEF1AKMT1, ZNF217, ZNF274, TBCCD1, RNF145, TAOK1, INCA1, STIP1, UCHL3, SLC27A1, STAMBPL1, ZNF827, GNB1, CALR3, RAD51B, CERS5, ATAD3B, TNRC6B, TIPIN, WEE1, GPATCH4, ARSK, MOGS, MRPL15, PTBP3, PCSK7, RHOA, SIGMAR1, HYKK, MRPL52, F2R, VAMP1, NRM, MPIG6B, SF3A1, COASY, SFN, RPL8, TTK, LYRM7, LRR1, SPAG7, BARD1, SLC25A38, ARHGEF1, POLA2, VMA12, BCDIN3D, RETSAT, IP6K2, JAK1, ZSCAN9, JAG1, TARDBP, ZNF786, RFC1, ZNF69, COPS7A, SNRPF, APOL6, COQ9, SOCS2, ANXA7, WDR53, CDCA5, LRRC8D, PPP1R37, NEURL4, CASTOR2, TLR3, EPC1, MARCKS, SLC16A13, EID2B, RANGAP1, ZNF592, NUP133, QTRT1, LYST, RRN3, CHERP, F2RL2, MOB1B, MRPS35, PEX39, SOS2, FBXL13, USP12, EAPP, ITGB5, DMAP1, UCHL5, UBE2T, DUSP14, MAN2A2, RESF1, ZNF251, PITPNB, WDR31, ZDHHC4, IFT172, RAVER2, TESK1, ETFRF1, RBMS3, PEX16, DNAJC15, ZNF304, AKAP7, CLIC4, NKX3-2, GSTM1, PMAIP1, MCM4, SLC25A12, MTX2, DVL3, MXD4, TRAPPC12, USP1, FAABTP, RPL27, COX16, PDS5B, CDK17, DHX33, C1orf216, GSTZ1, PFDN5, ZNF181, ZNF529, MRPS15, CHCHD2, FKTN, EEF1B2, MED30, RPLP2, NOSIP, MAP2K7, NXF1, TAF8, ZNF491, PPP1R8, RPP38, CDK6, TRIB1, EIF4G2, CYB5D2, YJEFN3, RSBN1L, EFR3A, PIAS3, SLC37A4, KMT2B, H2AC21, ESRRA, SAMD4B, INTS14, SRSF4, ZNF574, PSMA1, HMCES, SPAG9, CTCF, HYAL2, MRPL16, TAF13, KCTD9, TTC13, ZFP64, LRCH3, ATP6V0A1, DCUN1D4, NIP7, TIRAP, HIBADH, ZNF432, TDRD3, STPG1, RPS11, TMX4, CENPM, TRAIP, GRWD1, EEFSEC, DCXR, BBS12, SNW1, SLC25A17, CTNS, TSEN2, PAFAH2, ZNF44, FAM120AOS, ZNF581, DUSP7, ZBTB2, LDAH, FAM241A, ENPP5, SPOP, MRPL10, SMIM12, KBTBD2, CYTH2, PRICKLE1, PDCD7, VPS13D, SS18L1, COQ3, IFT38, PPP1R3D, TP53TG3D, ZNF706, FOXB1, RANGRF, DDT, CDIPT, RAB6A, SEC61A2, KLF16, PDK2, RAB5C, COX6A1, MTF1, GPN1, TBL2, SMC3, TVP23B, HBP1, MYEF2, RIC8B, TBCE, SLC20A2, MLEC, H2AZ2, AARS2, PGRMC2, NT5C, ZBTB40, PANK1, SLC2A11, EXOC5, INPP5B, SNX5, PSMA7, DYNC2I1, STARD3, PLPBP, STARD5, MSRB2, METTL5, RERE, RPL32, WDR26, ETFA, EFCAB14, SAXO2, SHMT2, THTPA, ARSB, THAP4, SMIM7, MTERF4, CMSS1, DFFA, ETV2, LBHD1, WDTC1, KHDC4, MIIP, MED11, TAGAP, MAPDA, HOMER1, ERCC2, MDP1, TMEM165, ZNF791, ZNF599, GATA2, FAM204A, RAB40C, DMAC2, DUSP4, PMVK, A1BG, SSR2, UTP4, TRIM4, SRP9, PLSCR4, FNIP2, SLC25A3, DIDO1, PGLS, ACTN1, RPL26, TAF6L, HS3ST3A1, PGS1, SEMA4F, CLTA, TMEM18, PRKAA1, SUMO3, CZIB, MTMR10, BLVRA, OST4, TRMT1, BCL11A, ARF4, CBX3, DYNC1I2, CRYGD, KIF1B, RAB4A, LETM1, SPINDOC, NICN1, ZBED8L, CDK5, CYFIP1, ACO2, NOP10, CLTC, RPS16, LAPTM5, CLK4, RBM8A, HPF1, ZNF611, PLA2G12A, MYB, HINT2, TMBIM4, DHX36, KCTD21, EIF1, HMGA1, PPCS, POU4F1, GINS1, TEX10, GID4, ITPR3, FAAP100, LAMTOR2, PRDX1, ADGRE5, NME6, SNX2, NRBP1, ESCO1, ENTPD7, RPS10-NUDT3, RPL7A, DNAJC25, EEF2K, TSPAN5, STAMBP, PPP2R5E, PPP3CC, CHRFAM7A, RAD52, WIPF2, IFI6, OTX1, RASA2, MR1, PDLIM5, DTD1, VMA22, FH, CCNT1, HOXC8, IFT70A, DHCR24, MTMR4, GEMIN5, ZNF75A, EEF1AKMT3, ATG7, HLA-F, ZFP28, SELENOS, FNBP4, PYROXD1, AURKAIP1, VGLL4, RPL11, DOP1A, PEX7, TMOD3, OGG1, TMEM263, CHCHD7, AUNIP, RNF167, CCDC61, CCDC184, TMED3, SLTM, GAPDH, TRIO, MARS2, PPP2CA, SPTLC2, NCR1, CCNC, RNPS1, FNBP1L, ZNF362, RPL29, ZNF7, TTC21A, CHPT1, CEP170, NPY1R, TRUB2, BIRC5, DPY19L1, SMARCAD1, MTHFR, EMC9, SH2D6, RSPH1, GPBP1, FIS1, TNRC18, UFSP2, ZSWIM1, CTNNBIP1, RABIF, HMGCL, PPP1R12A, MBOAT1, NICOL1, ITPR2, ZNF841, ZWINT, ZC3HC1, SLC16A5, NXPE3, ABCB8, CAMK2N2, MPHOSPH6, TROAP, THAP1, RPS24, NSUN2, CDIN1, CBX1, S100A10, EGR1, LEMD3, APOA1, ABHD4, ZNF440, POLR2J3, LIX1L, NFU1, DUSP5, FBXO16, ZBTB6, PAQR8, ING4, TOE1, MARK2, VPS29, DIABLO, CHKA, ZNF805, SPATA2, PTAR1, BABAM1, MAPRE1, EBPL, NPM3, HPS3, TRIM8, ILF2, EI24, GTF2H2C, ITGAE, TFIP11, HOXC6, ZNF468, CCL25, HLA-DRB5, RAB2B, BRAP, ZSWIM8, ZNF837, UBQLN1, CCDC85B, YWHAZ, EFHC1, PSMA4, C6orf136, IFIT5, HSPA5, LRP10, PANK2, TMX3, SFMBT1, INTS11, NKIRAS1, IL22RA1, FOSL1, COX8A, SMIM29, MYSM1, GAR1, DYNC2LI1, YPEL5, VPS16, DNAJC5, ZNF528, CGRRF1, BRPF3, HARS2, INTS2, PHF13, IDH1, ZNF555, MGST3, HTT, MRPS27, HGSNAT, SMNDC1, HAUS1, UBR5, FCSK, NSF, GK5, CDKAL1, CRADD, CDC25C, RNF10, SF3B4, GLS, RUNDC3B, H4C14, METTL17, WDR75, EIF4A3, AKAP1, MFAP1, GALNT4, ZNF285, ZMYM2, ANKRD53, LMBRD1, RSF1, LACTB, CERS6, VAPB, XRCC5, TMEM39B, OXA1L, TOP6BL, PEX26, UBLCP1, E2F8, TIMM10, NBEAL2, ECE1, EPHB6, PCID2, ATG4D, GRPEL1, CYB561A3, MYO1D, GRN, UBIAD1, ITPKB, MOSPD3, ECT2, EMC8, ZNF2, CASP9, SARAF, NFKBIZ, MAPK1, DPM2, AKAP8L, LIG4, E2F1, MRTFA, DVL2, CFAP410, CMTR1, CASC3, FADD, SLC35E2B, NANP, LYRM2, GORASP2, FBXL18, TOB2, GNA13, UNC45A, TAF3, LDB1, CEP78, AGPAT3, OGDH, INO80D, ELOVL1, TBC1D14, AXDND1, HDIP1, NEXN, VPS36, VPS72, TIMM23, CCDC92, AGO2, RDH14, ZNF510, DAD1, TPRKB, TTC29, GLOD4, CEP20, URM1, ZNF621, RDH11, FLYWCH2, C1orf21, NAA25, USP39, ZNF17, GOLM2, RBM17, UBOX5, PFDN4, SHOC2, GPAT4, SLC38A2, CAD, CD37, TCERG1, PLCB3, KDM8, EXOC8, CTTNBP2NL, RER1, NARF, ACIN1, DDX50, DNAAF19, HOOK3, CHCHD5, RPS19, DBF4B, CNOT3, OS9, BCL6, NT5C2, YPEL2, RRAGC, GPR137, TP53I3, VPS26B, YIPF2, COMMD2, LRRC37B, MTIF2, ARID2, BCL2L13, RTCA, NR2F1, SHKBP1, THOC5, PLD1, SPRYD7, GOT1, MAVS, CREBL2, TIMM17A, CRTC2, PLOD1, PPP1R14B, MITD1, MFSD2A, RUMY2, ZFP41, KLF10, POU2F1, NF2, RPL27A, NFE2L3, RNF20, YTHDC1, SMIM19, COL9A2, YTHDF3, RBSN, CCSER1, PDCD2, HSF2, SPRYD3, ZNF689, NPRL2, CEP89, SDF4, PLPP5, APOBEC3C, PIGT, TMEM216, KDELR1, ELP6, FRAT1, CREB3L1, SLC18B1, HM13, HERC2, TM9SF2, SLC25A10, CDK13, ALG14, ZNF324B, DPH2, SLC35A1, TSEN54, RPP30, DOLK, MARCHF6, SEC24C, RNF187, ZYG11B, CPED1, OPA1, SLBP, PRKAR2B, METTL25B, NSMCE2, MAN2A1, CITED2, PHF10, TNKS2, ASB3, PPP5C, RSPH4A, ZCCHC3, ACTR3, PNMA1, ATP8B3, USP20, TAF1A, NOP2, FBXO22, MMAA, IRF2, CCNL1, CACTIN, ZBTB21, CPT2, VPS25, OSCAR, MATR3, STX6, BCL2L2-PABPN1, SNAPC1, IKZF5, MCCC2, HACD1, RBM6, STK11IP, TSNAXIP1, TRIM9, NMI, ARHGAP21, FKBP15, KLC2, TOMM22, GNAQ, LRPPRC, DOLPP1, LRP8, SPTBN1, PLEKHA5, SPRY1, GTF3A, PLAUR, LONRF1, SF3B3, LPGAT1, MRPS30, ZSCAN23, CCND2, ELOF1, CCDC43, AKAP11, PDXP, NOP53, CALCOCO2, ZNF35, BCAS4, BMF, MAP3K1, ZNF395, ZNF500, TAF4B, LY6E, MFSD11, SNRNP27, TRAPPC3, TRNAU1AP, C17orf67, HGH1, JPT1, SMARCD2, PSMC3IP, SUMO1, CLCN2, CAMTA1, SLC7A1, AHR, TRIM13, SLC25A46, ME2, ARPC4-TTLL3, SOD1, PIGH, KAT2B, TENT5B, THUMPD3, GARRE1, NDUFV1, PDE4A, CUL7, BICRAL, DDTL, RRP36, CNOT6L, C9orf43, TMEM154, NR3C2, SUDS3, IP6K1, SAMD1, MRNIP, BORCS5, RPS14, RABAC1, SETDB1, BSG, SYNRG, EXOC7, ARL16, ZNRF1, ESPL1, ZNF79, CACFD1, GSTM2, RBM34, UBXN2B, PRPF19, ANGEL2, SNUPN, TSEN15, COX6C, CHEK2, HDAC5, RNF114, EXOSC2, ARRB1, KPNA1, LSM12, KIF23, MORN4, NFIL3, C14orf119, CCNK, GDF11, TTC14, LARS1, C2orf76, KAT8, RAPGEF6, RBBP5, RPL37, MOB1A, OXSR1, MED16, NDUFB7, CAPN1, CASP7, PHOSPHO1, SLC71A1, ARL6, TLR6, LSM5, SOCS7, UPF3A, SEC16A, RAD50, GPN2, SLC38A10, PYCR3, CHD6, EMC3, HNRNPL, ZNF721, SPHK2, SLC9A9, PTGES2, HMGXB3, MAGI3, MRPS33, SPTY2D1, RPSA, LBR, ZDHHC14, FRY, TMED2, UMPS, ITGAV, MAP3K20, BOP1, LSM3, CASP10, BRCA2, PSMD8, MTMR6, ABHD10, NECAB3, MRFAP1, HDAC2, HOMEZ, KBTBD7, ZNF778, TMEM214, ECSIT, INTS5, ATF6, ACLY, ATG3, ZNF709, KLHL27, SWSAP1, TMCO1, ZNF419, MIDEAS, CLGN, ARID3B, ABCB9, GTF2H2, DST, SLC25A33, COXFA4, HDGF, NOL9, DNAL1, TARS3, ARMC7, GATAD2A, ZNF787, CCDC97, ZNF350, GATAD1, SNRNP200, ADD1, ULBP2, PREP, RAE1, SLC25A36, HSP90AB1, ZNF317, ESD, OSBPL6, SCRN3, CEP135, ZBED11, MTHFD2, GGN, OXLD1, EXOSC1, CENPW, CCHCR1, ZNF776, ATP10D, BRMS1, TPGS1, BRF2, DHX8, CCDC24, CAMLG, KCTD10, ERAP2, ZNF324, INIP, ABCC4, SLC1A5, YIPF1, OAF, ZNF726, MEGF8, NAP1L4, MRPS16, PGBD1, ANKRD36, MAP4K5, DAG1, TMEM106B, FAM222B, RWDD2A, LMNB1, NOAZFP, COX20, NDUFB4, TMED10, FKBP1B, NUDT16, DOCK7, CWC25, BAK1, CDK7, ZNF613, PPOX, SEPHS1, ZNF688, BPTF, ZNF766, SLK, FASTKD4, MEX3B, LLPH, SPTLC1, ACAD9, ZNF25, METTL14, POLR3B, CBX4, ZNF620, E2F3, CARS1, DBT, MYO6, EMC2, ZNF470, SNU13, TEX261, GLCCI1, BAZ1B, CTU1, DUSP16, HYPK, FOXM1, NDUFC2-KCTD14, TMEM163, EDRF1, ZNHIT3, COA1, CDK2AP2, GGPS1, TMEFF2, APLP2, MDM4, HNRNPU, DNPEP, ZBTB25, JADE2, LMAN2L, PAF1, MEMO1, SOBP, OTUD7B, EPC2, DHX30, MEX3C, N4BP2, ACOT2, NEDD4L, CYBRD1, GTF2A1, CHP1, PDZD8, DYNLT5, SUZ12, HSF1, ALDH16A1, MAML2, IQGAP1, RPL35A, CXXC1, PROS1, PASK, CLSPN, EIF4ENIF1, DEDD2, ARID1B, GMPS, PTPN12, CELSR3, DDX21, KNSTRN, WDR54, DET1, MUL1, FCHSD2, LRRC47, ZNF559-ZNF177, PLA2G4A, TATDN3, PURB, SLIRP, ABCF2, SLC25A20, PRRC2C, LCORL, MMS19, GALE, PPP1R12B, GCHFR, EXD2, EEF1D, SSU72, GAN, GSTM3, TRIM28, VPS45, IGFBP2, PDCD6IP, SDHC, CSK, TYW2, MRPL35, RND2, YAE1, PTGR3, SIDT1, TDP1, GRK2, ZNF784, AP4S1, SRRM2, ORMDL3, LRRC8A, SENP5, APH1B, TANC1, ZSWIM4, MED18, ZBTB10, GMFG, PLCB4, FBXL5, FBXO7, PGM1, ZNF717, SGMS1, LYPLA2, SLC27A5, SH3YL1, ARMC3, BTBD8, YRDC, MDH1B, CNN2, RPA2, NOA1, ZCCHC10, HSP90AA1, KPNA3, GIPR, NEK7, CHCHD1, PIP5K1A, HSD17B14, ZNF286A, EIF4E, LIG3, PSMD2, ZNF649, LTK, SMURF2, NDUFA7, POM121, COA7, C2orf42, CAPRIN1, CMAS, RABEP1, JMY, TMEM115, TFG, PBK, PPP6R3, MPDU1, N4BP2L1, CHMP2B, HEATR1, RHEBL1, NAB2, KIF11

Column: 41467_2019_12518_MOESM9_ESM.xlsx-Upset_plot-Unnamed_3
Caption: We also found that a significant number of these genes lose H3K4me3 peaks after m**6**  Supplementary Data 6
Genes (961): TREML2, DYNLT1, PIGW, MIS18BP1, BROX, TYW5, PPP1R15A, ACY1, ZFPL1, FGGY, USF1, ELL3, PSMC4, POLR1H, SLC35E3, PPIG, CGGBP1, PPM1G, KCNJ8, PIK3C2A, KLHDC1, STX12, TBK1, TRABD2A, RAB38, PCCA, NCKIPSD, RB1, RUVBL2, PHKB, SUPT3H, ZC3H15, CCDC157, QPCT, CNST, CREBZF, COQ4, NTAQ1, AAK1, DDX5, CENPU, ANTXR1, NCK1, KIF5B, RPL5, ABHD14A-ACY1, MAP3K12, ING2, DNM1L, GOLT1B, HNRNPA0, MARCHF3, MAPK7, CD84, CEP290, FTL, PLSCR1, SBDS, SLC39A1, TFAM, TLNRD1, AGL, ATAD5, ARIH2, TRIM69, PSMB2, KIF24, INTS12, GUF1, SCFD1, ZCCHC8, THY1, GPR63, ZEB2, MOB4, THAP2, MAPRE2, CKAP2, COPS4, P4HA1, TNPO3, BOLA3, S100A11, ISCU, SNX3, PIP4K2A, TAF1B, GUCY1A1, RAD17, FKBP2, CDNF, RAB1B, POLG2, MACROD2, OSGEP, PDIA3, TCAIM, FSAF1, GPATCH2, HECTD3, LSM6, FAH, FBXL20, EIF2B4, GCAT, UMAD1, WDR33, HERC1, MTMR2, GNG11, EP300, SLU7, NDUFAF4, PLS1, NIPSNAP3A, PTX3, GDPD1, SKAP2, ZCCHC17, AKAP9, SLC5A6, SCPEP1, UBR4, BLTP2, HEBP2, SLC39A6, RPL23, PPID, CMTM7, RRP9, XRN2, GEN1, CCNJ, AHCYL2, KCTD3, MYNN, TRAPPC13, BRIP1, NME1, PPP1R7, METAP2, UBXN2A, NADSYN1, SMPDL3A, PDCD4, GATD3, PIK3CG, IMMT, VASP, AGA, PXT1, ERLIN1, OSBPL8, ALG5, DNAJC30, KDR, WBP4, HS3ST3B1, TNIP1, ZBTB11, PRMT9, USP47, ARHGAP5, ZNF160, RNF122, EIF4EBP1, SLC19A2, SKI, TXNDC16, NOP14, CYRIB, IFIT2, LCP2, ZNF384, MITF, PDIK1L, DLGAP5, UFD1, SEC24A, NDUFAF5, GLRX2, MRPL27, CEP63, WASF2, CLASP1, COQ6, GULP1, GTPBP4, TAPT1, TUFM, ZNF516, NUMB, PROCA1, DCTN6, USP37, SCAP, ZNF576, CDS2, TMEM11, PHF7, GNL1, SFXN2, MDGA1, AP3B1, CDKN2AIP, TMEM33, GFPT1, TOMM34, INAFM1, UTRN, RBBP4, TYW3, CISD2, TRIM15, CIBAR1, TBC1D4, PGBD4, ZNF770, RB1CC1, NASP, ZNF148, CAVIN1, STX5, LTB, INTS7, TRIM52, TMEM60, CACNB3, NCAPH, TCAF1, DUSP6, GYS1, ASAH1, USP45, BTF3, ANKRD13B, ITGA4, CXCL3, TRAPPC6B, TARBP2, SCYL2, WDR76, HMMR, ZNF672, VEZT, OSTF1, ACER3, FIBP, DEPDC4, ALOXE3, ZNF133, RBM25, VPS28, KRIT1, ROCK1, MRPL50, DDB2, FBXO28, CHCHD4, RASSF1, AKIRIN1, ACOT13, FUT4, LRP6, RAB8B, RNF103-CHMP3, RUMY4, SLC35G1, NMNAT3, RAB7A, XRCC6, ST6GAL1, PFKM, DNAJC16, RNF168, HERPUD2, RELCH, GABARAPL1, PPIB, DHX35, NAA30, H2AC11, SLC16A1, H3C12, LHFPL6, CDC42EP4, PTPN1, GJA1, CTIF, FPR3, ZFYVE16, ZC3HAV1, RPL23A, PIGV, FOXL2NB, RNF146, PNKD, SCAND3, KMT5C, MTFR1L, NTRK1, HSDL2, ZNF333, FAM217B, ANAPC10, TCF4, IKBIP, TXNIP, CCDC169-SOHLH2, MRPL33, INAVA, PIAS1, DEDD, ZNF616, COMMD3-BMI1, CDC25A, H3C10, PPAN-P2RY11, RAP2A, ATP2B4, BIVM, ZNF174, FOXJ2, TOR1AIP1, TUBGCP3, PALS1, KNTC1, LAMTOR1, TARS1, SUV39H2, CNTROB, VWA8, TRAPPC8, TMEM175, RWDD3, TRIB2, CKAP2L, SCAF8, KLHL7, PCMTD1, SLC33A2, IGF2BP3, ZMYND8, PRR14, SPRTN, SDCCAG8, EXOC6B, H2AC25, HPS5, CFL2, H2BC15, AIP, ESCO2, TMEM167B, RGL2, KIAA0753, ODAD1, HOXA10, EXTL2, DNAJC1, BTAF1, BUD31, AK4, VPS13C, SNX17, FRAS1, BCAP29, MTG2, TXNDC9, CA8, PARL, PDE6D, IPMK, ZNF234, PRKD2, SLC30A9, KIF18A, IPCEF1, BCLAF1, MGST2, SRSF1, CNOT10, ETNK1, AP4B1, TRA2B, ERCC6L2, ZFYVE9, BDH1, ANKRD10, PA2G4, KIF9, ADAMTS6, ABL1, CERT1, NDUFB9, CTBS, JKAMP, HOXD13, TBX20, RPS6KC1, TGFB1, EDEM3, CSKMT, INKA1, PRRC2A, LATS1, B2M, PRADC1, CD109, GIN1, DYRK3, QTRT2, CRY1, RPS8, ARHGAP18, GTPBP2, LENG8, MRPL14, TENT5C, INVS, IFI44, BECN1, SMYD5, PSMD11, PPIL3, ST7L, GDI2, ZBTB49, APPBP2, MB21D2, ACOX3, FAM227B, ZNF277, ASH1L, ATAD2B, ENSA, LARS2, DLX1, TNFRSF1A, USO1, CAND1, UBA2, NUP88, ZNF408, YTHDF2, SLC43A1, RETREG3, CENPK, FNDC3A, PRKCI, RPAIN, ZNF292, TP53BP1, RAB5B, MTCH1, SNX13, SAMD9, HELLS, P2RY1, CCDC66, TRIM41, COX14, CBLL1, MPZL1, MPC2, ORC2, PANX1, ORMDL1, KAZALD1, SEPSECS, EML6, PDE12, WDR3, ADK, TSGA10, NXT1, KIAA0586, AP2M1, PTRHD1, CEP95, LMBRD2, VIM, CCNB2, RPRD2, EPSTI1, CD55, PSMD14, NCOA5, AZI2, PARPBP, ATF7IP, TRMT10A, NAXD, CEPT1, GTF2F2, COX18, PRKACB, RNF34, MRM1, TFB1M, PHLDA1, MSL1, MSMO1, EXOSC7, CISH, ENKUR, H2AC17, DHRS3, ADPRM, SERTAD3, ZNF813, GOLGA4, SNCA, FAM110A, BET1, ICE2, HSPA4, ARHGAP10, EFHB, CRTAP, RPL22, DCAF11, TUT7, GNAI3, KLLN, RUMY1, CORO6, ACTA2, PSME4, RSU1, UBE2K, H4C12, WBP1L, H2BC13, SLC49A4, NGLY1, TCTA, POLR2B, TIMM21, CUTC, SSR3, MLH1, ZNF410, CDC7, BEND4, CCDC28B, ANGEL1, RLF, NIPBL, MRPL9, PIGM, UTP18, SAV1, LRRC32, RBM18, CDC42BPB, AMDHD1, RAB1A, RRM2, AKT1S1, PAIP2B, APIP, KDM1A, RAD51AP1, STX7, NCOR1, GNPNAT1, ST6GALNAC5, IFNGR1, COA8, CSE1L, DIPK2A, PARD6B, ARL15, IREB2, NLK, HACL1, STXBP4, SCML4, UQCRFS1, TMEM131L, CYB5D1, CCP110, KDM5A, SLC39A8, FAR2, NFE2, RAB13, MKKS, POLN, SH3RF1, PFAS, SYMPK, PLAGL2, NEDD8-MDP1, ORC5, CDC123, PIBF1, SWT1, RMND1, FANCM, PAPOLA, TRIQK, NDUFAF2, TRMT11, TIPARP, CPSF3, DSCC1, HMBOX1, CISD1, NPTN, MRPL32, PTBP2, PRKAB2, DLD, PRKAR1A, SLX4IP, VPS33B, PEX2, GMNN, RBM20, NIF3L1, MON2, MRPL51, PET117, H2BC17, GINM1, PRR12, CD46, INSIG2, TYW1, KIF15, VPS37B, HK2, APAF1, CHD3, TTF2, PSMA2, SS18, MTNAP1, UQCR10, AMZ2, VAMP4, KIAA0825, ST13, UBE2L6, USP4, ARNT, FRRS1, TBC1D9, TMEM38B, ASB7, FKBP7, NR4A2, WDR82, PAAF1, CAB39L, ZNF696, NDUFA6, TMF1, ANKHD1-EIF4EBP3, TUBD1, ARF3, NFATC4, ERC1, PPHLN1, FAF1, RABL3, TPD52L2, KMT2E, JMJD6, DCLRE1A, SPG11, NKTR, RPIA, KIN, SENP1, VEGFA, ZNF326, SF3B1, ZMAT5, NME7, CTC1, UBAC2, PCM1, PPIP5K2, UBE2V1, IL10RB, PPP1CB, RELL1, NCSTN, CDC42EP2, SGO1, YBEY, GGCT, CAP1, ABCC5, ABHD15, BCAT2, DDX23, FEM1C, CAVIN2, KIF20B, MYCBP2, TRIB3, NUDCD2, IFT88, PPP1R18, FEV, PTPN23, DNAJC27, THOC6, MANBA, RRP1B, COQ8B, RWDD4, RNF24, TLCD5, RBMXL1, GDAP2, OGFOD2, PIKFYVE, USP32, SNX9, CKS1B, TMEM231, SNX33, APC, MED12L, FPGT-TNNI3K, FBXL8, KRI1, KAT7, G2E3, ZCCHC7, RNASE4, BLOC1S4, XRCC4, RCHY1, SSBP1, SRP54, ANKRD37, ASF1B, PRTG, DENND2C, FAM135A, ATP5F1B, YY1AP1, AASDH, PLTP, BNC2, GFM2, KIAA0040, PCGF2, H4C9, SRP72, ZNF20, KLHL20, PPP1R15B, DNAJB9, ETF1, GABPB1, SATB2, TMEM167A, STK17B, CCDC25, DTWD1, FAM91A1, MKRN2, IFT122, HPSE2, INPP4B, FBXW7, SLC50A1, CBR4, SETD7, SELENOK, CCNB1IP1, ANKRD18B, GUCD1, ATF7, EXOSC8, DPM1, NLGN1, PMS1, ABCD3, FBXW11, TAOK3, C4orf46, ZNF33A, CORO1C, ARPP19, AIF1, LNPK, CCDC191, TET2, ARMH4, MPC1, CNOT8, MIS18A, CDC50A, TIPRL, STYXL1, PAICS, DLX2, CRELD1, NEK8, RAB5A, SH3BGRL2, ATP7B, PCNX4, TM7SF3, DNAAF10, NCOA3, YIPF5, RFT1, TPM4, JTB, ERCC8, WDR37, DYNC1LI1, DMXL2, WDR77, CTSC, PSRC1, YOD1, TMEM147, RAB32, PAK2, RPL24, PRR11, RFXANK, UBE2J1, SCAF1, MTREX, DTX3L, OSBPL11, CATSPERG, TBC1D23, TMEM65, ZBTB5, LAP3, RNF141, CSNK1A1, ZNF10, AKAP3, FSIP1, CDC73, XXYLT1, CNBP, SMG9, LIN52, COPA, PRPF38B, MTFR2, PNO1, SLC35D1, NF1, UCP2, CTNNBL1, PPA1, FBXO42, IKZF3, METTL8, RBKS, PPAT, DPH3, NPHP4, HSPA4L, HMGCR, RAB20, NUP155, H2AC7, ST3GAL6, CREB3, CHMP4B, PLEKHG2, U2AF2, SLC7A11, CGAS, ZNRF2, FDXR, H2BC5, PTPA, CHD1L, BCKDHA, SKP2, TSLIG3A, MZT1, HNRNPD, PRICKLE4, PTGS2, PLOD3, UFM1, SLC37A2, ILK, H4C13, RSRC2, DIAPH3, PLEKHA3, SLC35G2, HSD17B11, F11R, STK4, KEAP1, HPS4, PTPN13, ITM2B, NOP58, TNPO1, PMF1, ANG, CAPN7, WDR48, MARK3, TGIF2-RAB5IF, ADGRB3, ADAT2, SUCLG1, MINPP1, CRYL1, SEPTIN7, AIMP1, DXO, LSM14A, KIF18B, PHF11, RAP2B, GGNBP2, RFXAP, EIF3J, CASP8, CTR9, GYPA, MROH8, POLK, GTF2E2, FLOT2, FANCL, USP53, AKIP1, GADD45A, RAB3C, DCAF16, LAYN, CDC42EP3, CDK19, ORC4, TRIP11, ENDOD1, DHX29, ANKZF1, CACHD1, FAM76B, POLR1D, TDRKH, ABHD2, ENC1, BLMH, ETFB, PKP2

Column: 41467_2019_12518_MOESM9_ESM.xlsx-Upset_plot-Unnamed_4
Caption: We also found that a significant number of these genes lose H3K4me3 peaks after m**6**  Supplementary Data 6
Genes (423): SLX9, ABHD5, RFFL, PIK3R4, GLRX, NBN, SMARCAL1, RNF31, UQCRB, CFAP61, CCT7, PCGF1, ING1, ZNF850, CD2AP, SINHCAF, IFNAR2, CENATAC, DIP2A, ACO1, FANCE, UBXN7, SLC27A2, IFNAR1, INO80, MRPS23, IRF3, ZNF749, GJA3, CCDC88A, HINFP, SCAF4, VPS50, CDC40, C12orf60, CLHC1, ALMS1, ZNF816-ZNF321P, CDK12, FYRD1, SPA17, NFRKB, CMTM6, PNPLA6, TIA1, MMUT, RBM39, PML, REL, AP4E1, CCDC82, EED, CCDC15, RPLP1, LRTOMT, KDM4A, MND1, STXBP5, TNIK, FBXL15, LRCH1, ARHGEF12, ACTR2, MRE11, ZNF322, CNTLN, USP48, RAD54B, EID1, ANP32A, CEP250, PCNT, ISY1-RAB43, ENPP4, FOCAD, SHOX2, DEPDC1, CEP97, BKGD, GPSM3, SPICE1, NCAPD3, MAP3K8, UTP23, TAP2, MPI, RLN2, MRFAP1L1, PIF1, SPATC1L, ZNF230, CEP57L1, MTDH, PIGS, TAPBPL, GPATCH11, NECAP1, SKA3, ZNF780A, TRERF1, EYA3, TRAF3IP2, RBM7, H2AX, RPS27L, SSX2IP, NDUFB6, SDF2, TMEM184C, USPL1, DNAJC13, ZNF202, ZNF512, WASF1, ZNF684, MANEA, NUP58, MAP3K7CL, CYB5R4, TRIM25, LETM2, MACO1, RAF1, ATRAID, MOCS3, FZD6, ERGIC2, SELENOF, ZNF638, PIM1, LRRC57, DAXX, STT3A, TMEM123, PSMB3, TUBB, APBB1IP, CEP57, RPL41, CILK1, OTUD6B, ACADM, DLL4, ATP5PF, PPP2R5A, SLC35F2, STK38, NRGN, PPM1D, PPP3R1, ZNF565, PPP1R2, SUFU, ADAM17, STIL, PYM1, SKA2, SENP6, HOXB5, CCDC18, NUDT21, CHORDC1, SEC23B, DCUN1D5, ZNF540, RIGI, PHF12, DAAM1, RXRB, GMCL1, SPATA6L, PNRC2, SP2, PPRC1, SIN3A, SC5D, TSPYL4, ATP5MG, TSLIG1, CCDC77, ITPRIP, SENP8, ZBTB44, RIDA, NCOA7, LTA4H, DCAF7, ESAM, MCM3, ATM, TGIF2, HEMK2, H3C8, PARP4, LSS, SLC33A1, NFE2L1, PPP1R13L, SLAIN2, BBX, SEC22C, OSTC, CBL, GGA3, RPS18, ARID3A, DPY19L4, TFDP2, EIF3K, QRICH1, HSPA13, RABGGTB, POLR1A, CTH, TRDMT1, CWC27, KBTBD3, UBASH3B, TBC1D17, C1D, SLFN5, ABI1, PGM2L1, WDCP, MPZL3, PCF11, CSNK2B, ERMP1, PCNP, UBL3, RWDD2B, ANK1, MCTP2, WDFY2, GABPA, MTIF3, MCOLN2, RPRD1B, DPAGT1, ZNF790, GLMN, PPFIBP1, OPTN, VIRMA, NAA16, NSD3, PRMT2, RACK1, NARS2, TCAF2, ORMDL2, PGM2, RAB23, PARP14, ZNF223, TCEA1, CNPY4, CNRIP1, KLHL6, LCA5, LAPTM4A, BTN3A3, NIPAL3, COX11, NFYA, LASP1, THRAP3, GBF1, ZNF668, PEX12, AFG2B, CHAC2, RNF6, ACER2, RAVER1, WDR4, FLI1, RNF8, MRPL39, UBR2, LNP1, MYCBP, RPS6, NDUFC1, DECR1, LIPC, CREB3L4, GBP4, CIP2A, ORC3, DCP1A, KIAA1586, CFAP206, SUGT1, TP53INP2, PIGF, CEP19, BTN3A2, KLHL21, CDC27, ATG4C, KNL1, GRK4, H2BC12, PLPP6, PDE3A, NCAPD2, ZNF175, SIRAL1, SDCBP, ARCN1, ACBD5, ALKBH8, HNRNPLL, FBXL12, SNRPA, ZNF691, ORC1, MAPK14, ITPR1, CLIC1, NUDT3, ZNF639, SPRED1, PRPF6, KMT2A, RAB5IF, PRDX5, PI4KB, PLGRKT, HS2ST1, SAP30, CUTA, ELOC, AK9, BTN3A1, LURAP1L, VPS13B, RLN1, STX16, ZMPSTE24, SERP1, H2AC15, POMP, RHOT1, TSC22D2, GTF2H5, SLC12A6, GTF3C2, PPM1B, SMIM14, SETDB2, HAUS6, NUDT5, PSMD3, RALGAPB, SKIDA1, PRPSAP1, AMD1, HOXB7, CEP85L, ARID1A, KCTD20, FKBPL, ERBB2, NKIRAS2, PPIL4, PTTG1IP, CEBPZ, ECHDC1, AKIRIN2, WDR12, PCLAF, PPIH, SESN3, ZDHHC21, NAPB, PIK3R3, DUSP19, ATP5MC1, SLC17A5, PKIB, SMARCA5, GLB1, DDIAS, AIRIM, THAP8, HYOU1, RPS5, PLAG1, SPPL2A, MPHOSPH10, MSANTD2, APEX1, ETHE1, CENPP, EEF1A1, POLR2H, QRSL1, NBPF1, BCAT1, LTN1, LRRC40, ACAA1, TRPC4AP, TP53RK, ADAM9, MTFR1, RBM12B, PIGU, WSB1, HTR2A, RPL7, EDEM2, COMMD3, RNF13, TTBK2, ATP6V1A, FAM228B, TTC3, C2CD2L, PPP1R11, ZNF76

Column: 41467_2019_12518_MOESM9_ESM.xlsx-Upset_plot-Unnamed_5
Caption: We also found that a significant number of these genes lose H3K4me3 peaks after m**6**  Supplementary Data 6
Genes (335): DUT, IGF2BP2, TASP1, TM9SF4, MRPS18B, USP3, XPO4, CCDC167, ZNF383, ZNF804A, PPP1R12C, TM2D1, TUSC1, IVD, IGF1R, SLCO3A1, WHAMM, COX6B1, ZNF180, DOCK5, LEO1, NDUFS8, YBX1, FUZ, CBY1, MED28, PFDN1, POFUT3, RAMAC, HEG1, UFC1, TUBE1, AHCY, MRPS28, DLG1, TMEM106A, MTRF1, NDUFB5, GNB4, ATP5IF1, KLHL5, KIF16B, SNRPC, PSMC6, TGOLN2, ALKBH6, BLOC1S3, ITCH, SERPINH1, DNAJC4, BRPF1, ZSCAN16, ACAD8, AKR1A1, UBP1, GOSR1, PURG, ZNF426, H1-3, BEND6, SLC4A1AP, ATP6V1C1, MED8, TRAPPC2B, CPXM1, ISL2, ZKSCAN4, TMEM126A, WDR73, GTF2H4, ZNF224, FOXP4, ZNF614, SLC35A5, MLLT10, ERF, GLYCTK, ZNF544, RNF103, ZPR1, GBP3, MRPL2, SRF, CFAP68, MRPL4, ARL17A, CWC15, PRIM2, MCRS1, PLEK, CSTB, BTN2A2, PDRG1, NDUFAF3, TMEM91, ZNF226, HIKESHI, POC1A, RIOK2, USP49, GPR155, DYRK1A, RPL10A, SARS2, RPUSD2, DSN1, ZKSCAN3, XPO1, ZSCAN2, ATP6V1H, HEMK1, ZKSCAN8, NEU1, HIGD2B, TIAM1, TPP2, MAN1A1, NDUFS5, GTF2F1, NSUN4, RNFT1, PLEKHF2, MRPL11, PHB1, LMO4, CBR3, VPS11, HEY2, LCA5L, SNRPG, RANBP6, LRRCC1, DCPS, GOSR2, GPATCH3, HIPK1, IFT52, TIMMDC1, ZNF221, DNTTIP2, ERAL1, SPMIP2, ATP5PO, ACOX1, ZFAND3, ZNF302, ZNF560, EIF6, C11orf65, PIN1, GGCX, TRIT1, DPF3, KIF2C, IPO13, ZNF808, FZD2, NCOA2, RRAS, KDM2A, POLQ, ZNF780B, MED17, SLC36A4, USP16, RPL19, STAU1, PHF20, RNF181, PFDN6, MGAT2, ZNF461, PSMD12, NCLN, AVEN, DNAJC28, PINK1, OPA3, TMEM64, PEX6, SPECC1, SCAMP2, SAP18, RPF1, TTC7A, PDGFC, HNRNPA1L2, FKBP5, DDOST, LTV1, WDR5B, FOXRED1, DBR1, SLC2A3, PIGP, ZNF846, MED25, TEFM, DERL1, RPL7L1, SRPK1, HMBS, ZNF526, PXMP4, USP8, EDC3, TAPBP, ZDHHC20, GSS, HMGN1, STX11, RGS9BP, ROCK2, TCF12, PHLDB1, ODF2L, PNRC1, SRP68, SHARPIN, LRRK1, EIF3L, MAP3K5, BTBD3, DGUOK, EIF3H, CBFA2T2, EXPH5, RPL14, COPG1, NMNAT1, ZBTB22, ZNF619, NFATC3, SMG8, UTP20, TOP2A, GSK3A, ATAD2, ALKBH7, RPL21, TTC31, CIB1, DMAC1, LYPD3, MON1A, ZNF562, LIAS, ASXL1, MAN1A2, YIPF4, H4C8, ZNF660, MED13, PIK3CA, C19orf47, ZNF569, PUS3, SOS1, LSM10, ZNF284, NRIP1, MEIG1, USF3, SMARCC1, MCFD2, FANCI, SETD4, HLA-DRA, TOMM6, C2, NUS1, EPS15, DNAAF9, ZBTB9, UBR1, RNF11, PDE8A, POLR2K, GET1, SIAH2, TMEM242, MORC3, ZNF845, SLAIN1, DUSP11, ARIH1, BTN2A1, ITSN1, CCDC32, PHIP, RSRP1, FBXO30, DLAT, AAR2, STAG1, MAP3K11, ZNF628, MED24, HYCC2, EIF1AD, ZNF530, DFFB, UBE4A, MRPS18A, NECTIN2, U2AF1L4, ISG15, PPP2R5D, CEP85, TOP1, SOD2, SART1, ZNF615, FEN1, HLA-DPB1, PELI1, CHRNA5, PKNOX1, ERBIN, SLFN12, NUP85, MBOAT2, FAU, ZSCAN12, IBTK, ABCF1, CROCC, PPP4R3B, RNF26, TAF2, DNMT3B, ACTL10, PRPF31, RPL30, ERGIC3

Column: 41467_2019_12518_MOESM9_ESM.xlsx-Upset_plot-Unnamed_6
Caption: We also found that a significant number of these genes lose H3K4me3 peaks after m**6**  Supplementary Data 6
Genes (256): ASF1A, SAP30BP, TRAPPC10, ZNF235, RRAGD, PROSER3, IQCH, ADAM10, HMGB2, COQ5, GMEB1, PTS, HLA-A, MICOS13, UTP6, CSNK2A1, NBPF3, BMPR1A, LEPROTL1, RBM27, GOLPH3L, BPGM, FIZ1, TMEM14A, ZNF256, ARGLU1, PDE7A, REXO2, NEMF, KIF3C, ZHX2, ARMC1, BORCS8-MEF2B, RDX, ZFAND6, COMMD6, ZNF433, MAU2, CCDC163, DDX10, NUDT9, IFT46, CHCHD6, RAB3A, USP6NL, LMAN2, B3GALNT2, TUBA1A, SAMD13, SDR39U1, C21orf91, TUBA1B, SAP130, STK35, FBXO43, INPPL1, ZNF623, KAT5, AP3S2, MRPS21, METTL2A, ZNF597, POP5, FLAD1, SOX12, GLO1, VPS54, ZNF507, DDX56, TEPSIN, RUBCN, TIMELESS, TACC3, DCTN2, ANAPC15, TDG, PET100, NUFIP2, PPM1K, HACL2, NDUFAF1, CSNK1G1, PCBP2, RINT1, MTO1, SPR, DDAH2, UBXN11, H1-2, PATL2, COX5A, RPS9, DYNC2H1, MAP3K4, BCAS3, WDR83OS, ZNF45, KAT6A, LIN37, CEP120, IMPA1, FAM219B, MDC1, STK36, PBX2, PARP15, DNAJC17, ZNF763, SYF2, THAP11, AZIN1, SNRPB, KPNA6, ADGRL1, CPD, CFL1, LCMT1, DSTYK, MRPL53, EXOSC10, TMEM160, TLE3, ZC3H10, KCMF1, DTD2, FNDC3B, JUN, ADRM1, BCCIP, NOL6, SKIC2, SLC24A3, RPS6KB2, BIRC3, RABEPK, INTS4, ACOT8, SERTAD2, SLC35B1, SLMAP, ZNF587B, DNAJC2, SLC26A6, POLD4, C1orf159, CEP70, LRRC49, MRPL46, RASSF3, RNF7, FAM32A, DNAJC24, RUNX1, ZNF548, HDGFL2, FAM168A, DIXDC1, IK, ZW10, AQR, ZNF329, CHSY1, VPS18, TMEM109, TCP11L2, ABHD16A, ABCC10, YEATS2, SPC24, TMEM230, HSPA1B, HMG20A, POLB, FDPS, NFXL1, STAT5B, CWF19L2, COMMD5, ZNF607, NDC1, PGD, HELZ, SUOX, ELMO2, SRSF6, ARL13B, PDSS1, ARHGAP33, RBM14-RBM4, DPP3, TIAL1, COX5B, FARSB, TOB1, ZNF557, RDH10, RPL35, BMI1, PIGL, ZNF549, CCDC87, PLD6, FYTTD1, SF3A3, FASTKD1, ZNF473, NUP205, NEU3, PHACTR4, IRF2BP1, SULT1A4, CD274, UQCRC2, PIH1D2, RPS12, LSG1, XRCC1, TSKU, AP5S1, SUCO, SF3B2, GET3, ZNF582, CTDNEP1, ZNF789, ANKRD40, TJAP1, ATP6V0B, ZNF471, DNAJC19, HIGD2A, IGFLR1, ITPA, TMEM234, ZSCAN22, TSEN34, DDA1, SOCS5, ACTL6A, NCALD, AP1M1, AGO3, NIPAL2, HELB, DCTN4, LETMD1, SLC1A4, TLK1, ZNF165, GTF3C5, FOXO3, ZNF772, ZNF446, MED7, MORN2, TMEM67

Column: 41467_2019_12518_MOESM9_ESM.xlsx-Upset_plot-Unnamed_7
Caption: We also found that a significant number of these genes lose H3K4me3 peaks after m**6**  Supplementary Data 6
Genes (227): EBAG9, AFF1, WRAP53, ZNF460, CMPK1, SLC25A32, ALG3, XRRA1, CRLS1, KCTD2, SART3, MICB, SNRK, HNRNPUL1, ZBED5, LEPROT, PTTG1, CDC5L, POMK, PPM1L, ZMYM6, P3H4, RFX7, TUBGCP4, WDR27, ARHGAP31, CS, PHF5A, C5orf34, POLR3C, RPN2, PSMA5, ELOVL5, TNFAIP1, ZNRD2, CSTF1, ASXL2, LMBR1L, ZHX1, WBP2, PAPOLG, RNGTT, RPL28, DRC9, BAZ2A, UACA, SPAST, P3H1, ZC3H12C, KLHL24, TXNL4B, NPAT, ICAM4, NFKBIE, YIPF3, PDSS2, NSMCE3, ATG2A, PCMT1, HES7, TSACC, IL18, WNK1, ILRUN, SIRT2, KATNAL1, IMMP1L, CDC20, DDX6, SPAG4, APOM, TTC9C, NUDT4, PRKCQ, BLM, RRS1, NAA50, TMEM186, DSTN, TSLIG3B, RNF41, MDN1, NCAPG, NFKB2, FUCA1, SLC30A6, CCDC90B, NIPA2, MEIS2, UVRAG, FLOT1, MSH2, PIGB, TIMM8B, DCAF13, ATF6B, TM2D2, SPCS1, VDAC3, ZNF543, RSL24D1, ACTR6, MSI2, PCNA, NR6A1, COX7A2L, CCT6B, POLR1B, LPCAT4, CLPX, C20orf96, ALS2, PUM1, OARD1, SERTAD1, PTPN9, USP33, QPCTL, KIF20A, PLEKHA8, UBE2D3, SF3B5, RPS21, FOSB, MPHOSPH9, PTEN, BLOC1S6, ANKRD34A, ARL5B, MRPL18, FILIP1L, AGPAT4, UBE2Q2, EMC1, AKAP8, FGF9, ZBTB26, TLCD1, HELQ, TICRR, BUB1B, METTL6, TGDS, KDM2B, USP5, MYBL1, KBTBD6, PIGK, NFKBID, TAF15, DZIP1, MAT2B, POLH, ST8SIA4, IRGQ, TMPO, NHLRC3, LRRC41, GOLGB1, LCLAT1, ZFC3H1, MPHOSPH8, SMARCE1, HIGD1A, IRAK4, FRS3, ATP1B3, MFN1, NELFA, GSK3B, POLR3F, ERH, MTBP, EIF2A, SYDE2, TMEM97, ST3GAL4, MAP2K1, UROD, KLHDC3, TRMT6, BRWD1, BORCS7, APMAP, PAN3, PSMA3, USP24, CHEK1, GOLIM4, H1-5, OIP5, MAP2K5, EML4, RPL37A, PTRH2, PPP2R3C, CCND3, FZD3, SMC2, FKBP3, KPNA2, BNIP2, TAX1BP1, ZWILCH, MAD2L1BP, ALG11, ARID5B, CIAO2A, SSH2, DNAJC14, RIPK2, ERCC5, ZNHIT6, KIFC1, RSBN1, WBP1, MAEA, ITGB3BP, CEP68, AHSA1, SNX14, PRMT1, NSMAF, KCNK6, C8orf44-SGK3, CNPY3, ERMARD

Column: 41467_2019_12518_MOESM9_ESM.xlsx-Upset_plot-Unnamed_8
Caption: We also found that a significant number of these genes lose H3K4me3 peaks after m**6**  Supplementary Data 6
Genes (108): ACTR1A, EIF2B5, LRRC1, TMEM69, NSUN6, BLTP3A, COPS5, C2CD3, ENY2, MIX23, BAG2, INTS9, SQLE, SNRPA1, ABT1, ROMO1, DSE, PRORP, ARHGAP11A, IFT80, INTS13, GPANK1, NBR1, EMSY, GMPR2, CFAP418, HOXB4, AFTPH, RAB30, APLF, HSPA8, PICALM, ELF1, NUDCD1, CAAP1, FBXO8, SRSF3, ETS1, EAF2, UGP2, ADGRF3, CDK8, GTF2B, HADHA, UBL5, RBM12, PSMG1, LINS1, ANKRD42, ZHX1-C8orf76, CD69, DDX42, MYC, IFT57, MEIS1, H3C11, CTDSPL2, MRPL57, ARMC8, PAFAH1B2, TMEM50A, TMEM217, SH3GLB1, RAB10, TMEM59, ATP2C1, MECOM, TBPL1, SESN1, LUC7L3, GANC, ANKS1A, ZNF184, IGF2BP1, FAM162A, PROSER1, LRRFIP2, FGFR1OP2, ARHGDIB, LSM1, BRD2, PSMB1, NBAS, M6PR, BYSL, MLLT3, MCM3AP, TPX2, KCNK5, HBS1L, OGA, PUS10, RFX3, RNF139, TTC32, SCAND1, TXNDC12, GPBP1L1, CIRSR, BCL2L1, GALK2, TBCC, FKBP14, MBNL2, YME1L1, ZNF345, TTC23, CFAP36
